Gene lists read by software from the paper's tables and supplementary files (Rummagene). Names were converted to human gene symbols, whatever the organism studied; row order is not kept.

Genes (7): VAPB, FIG4, TARDBP, ANG, SOD1, SETX, ALS2
Column: v1.xml-Table_1-ID

Paper: PMC4675322
